Gene lists read by software from the paper's tables and supplementary files (Rummagene). Names were converted to human gene symbols, whatever the organism studied; row order is not kept.

Genes (13): CCDC40 DNAAF1 DNAAF3 DNAAF5 DNAH11 DNAH5 DNAI2 HYDIN NME8 ODAD1 ODAD2 RSPH4A RSPH9
Column: Data_Sheet_2.XLSX-Variants_detected-Genes
Caption: Click here for additional data file

Genes (34): CCDC39 CCDC40 CCNO CFAP298 DNAAF1 DNAAF11 DNAAF19 DNAAF2 DNAAF3 DNAAF4 DNAAF5 DNAAF6 DNAH1 DNAH11 DNAH5 DNAI1 DNAI2 DNAJB13 DNAL1 DRC1 DRC2 DRC4 HYDIN NME8 ODAD1 ODAD2 ODAD3 ODAD4 RSPH1 RSPH3 RSPH4A RSPH9 SPAG1 ZMYND10
Column: Data_Sheet_1.XLSX-Sheet1-Gene_Locus
Caption: Click here for additional data file

Paper: PMC5801289
